Gene lists read by software from the paper's tables and supplementary files (Rummagene). Names were converted to human gene symbols, whatever the organism studied; row order is not kept.

Genes (21): FOXA2, FOXA3, ABCC11, ALB, CDH1, AVP, FOXA1, UGT1A1, AFP, HNF1A, ONECUT1, CDH2, UGT1A3, HNF1B, CYP3A4, TJP1, HNF4A, CYP1A2, CTNNA1, ABCC2, GAPDH
Column: 41598_2022_25777_MOESM1_ESM.docx-0-Gene
Caption: these proteins were almost disappeared in the pre-cloning cell population in HepG2 cells (Fig. **S1**)  Supplementary Information

Paper: PMC9729623
